Gene lists read by software from the paper's tables and supplementary files (Rummagene). Names were converted to human gene symbols, whatever the organism studied; row order is not kept.

Genes (32): GPR146 CCL17 CD163 CMA1 CD14 HLA-E CCL16 IL12RB2 BTLA DDX4 BACH2 B2M KLRC1 CXCL10 CD8A CLEC4C EVI2B CCL5 NOS2 IDO1 CD2 IFNG PDCD1 PRF1 CD83 CD1A CD40 CD3D ITM2C VSIR CD4 PMCH
Column: medi-103-e36801-s003.xls-Supplemental_Table_S3-Unnamed_2

Genes (32): HSD17B11 CD19 LAIR2 LAMP3 CD8B IFIT1 CD274 CD38 LAG3 HLA-A CD80 SELP TMPRSS6 CCL22 CD3E KLRF1 CTLA4 CCL2 VSIR CXCL13 CD1E MRC1 MS4A2 PLAT CSF1R GZMA TPO BANK1 CD58 CXCR3 TBX21 CD226
Column: medi-103-e36801-s003.xls-Supplemental_Table_S3-Unnamed_3

Genes (28): CD160 CD27 VSIG4 LGALS9 GZMB PTPRC CCL5 TAP1 SMAD2 AHR HLA-C BLK CXCR5 CD70 KDM6B CCND1 CD209 CTSC CTLA4 IRF5 TGFBR2 THEMIS2 IFIT2 CD8B KIR2DL1 CD2 CCL1 TPSAB1
Column: medi-103-e36801-s003.xls-Supplemental_Table_S3-Unnamed_4

Genes (23): LAPTM4B ICOSLG BCL6 LGMN BTLA MEGF9 CD244 CXCL10 GLYR1 MS4A4A FPR1 IFIT3 PDCD1LG2 IL6 CXCL2 CD28 IL3RA HAVCR2 TNFRSF9 CXCR6 CCL13 KIR2DL3 STAT4
Column: medi-103-e36801-s003.xls-Supplemental_Table_S3-Unnamed_5

Genes (20): TFRC HLA-DQB1 PLAUR CCL20 GATA3 CD40LG IL21 FCGR1A SLAMF1 CCL14 CD274 MNDA ICOS CD38 GZMB NECTIN3 CXCL13 KIR3DL1 IRF7 CD79A
Column: medi-103-e36801-s003.xls-Supplemental_Table_S3-Unnamed_6

Genes (18): TNFSF14 CD79B TGFBR3 NLRP12 CXCL9 CTLA4 ISG20 IRF8 AIM2 RNF145 F5 HLA-DQB2 ICOS IL1A CD80 IL26 IL12RB2 KIR3DL2
Column: medi-103-e36801-s003.xls-Supplemental_Table_S3-Unnamed_7

Genes (18): PADI4 IL11RA MMP7 GNLY NETO2 HAVCR2 STAT6 CXCL8 LILRA4 TNFSF15 NCAM1 FCRL1 SLAMF1 HLA-DQA2 MX1 TIGIT LTA PDCD1LG2
Column: medi-103-e36801-s003.xls-Supplemental_Table_S3-Unnamed_8

Genes (18): NCR1 ADAT2 PHEX HLA-DQA1 KLRD1 TNFSF18 TNFRSF18 ICAM1 MX2 CSF2 IL13 SELL LAG3 CCL7 GZMB CCL11 TIGIT FCRL3
Column: medi-103-e36801-s003.xls-Supplemental_Table_S3-Unnamed_9

Genes (16): MX2 STAT1 TRANK1 IL4I1 CCL22 LAIR1 HLA-A RSAD2 CHST2 TNFRSF25 IFNG HVCN1 TNFSF4 IRF4 CD70 PLD4
Column: medi-103-e36801-s003.xls-Supplemental_Table_S3-Unnamed_10

Genes (14): TNFSF8 TIGIT TNFSF9 IL33 PTCRA HLA-DMA CXCL11 IL12A TNFSF10 RALGPS2 CXCL9 PRKCQ CTLA4 TNFRSF4
Column: medi-103-e36801-s003.xls-Supplemental_Table_S3-Unnamed_11

Genes (12): NFE2L3 ICOSLG CXCL12 IL12B ANXA1 TNFRSF8 CEACAM8 TNFSF9 HLA-DOB CD19 FCRL5 CCR7
Column: medi-103-e36801-s003.xls-Supplemental_Table_S3-Unnamed_12

Genes (11): EDN1 CD27 IRF1 KIR3DL1 SIRPG TLR2 HLA-DRB1 ITGAM CXCL10 TNFRSF9 LIMA1
Column: medi-103-e36801-s003.xls-Supplemental_Table_S3-Unnamed_13

Genes (10): CD40 FUT4 CD86 BMPER HFE PLA2G2D PRF1 LPXN TNFSF14 IL1R2
Column: medi-103-e36801-s003.xls-Supplemental_Table_S3-Unnamed_14

Genes (8): CXCL9 ICOS STAT1 IL2RG ITGA2 HLA-B BMP8A PDCD1
Column: medi-103-e36801-s003.xls-Supplemental_Table_S3-Unnamed_15

Genes (8): TBX21 HLA-DRB5 LAIR1 CCL5 MX1 HSDL2 CXCL11 IL6
Column: medi-103-e36801-s003.xls-Supplemental_Table_S3-Unnamed_16

Genes (7): HMOX1 IL21R TNFRSF8 LCK HTATIP2 HLA-DOA IL1B
Column: medi-103-e36801-s003.xls-Supplemental_Table_S3-Unnamed_17

Genes (7): FKBP1A TNFSF15 TRAF3IP3 TLR2 IL17B CD276 HLA-DPB1
Column: medi-103-e36801-s003.xls-Supplemental_Table_S3-Unnamed_18

Genes (7): TIGIT TIRAP HLA-DRA IL1R1 CD86 TNFRSF9 TNFRSF14
Column: medi-103-e36801-s003.xls-Supplemental_Table_S3-Unnamed_19

Genes (6): MAL IDO2 ILF2 CCR8 IL33 CD69
Column: medi-103-e36801-s003.xls-Supplemental_Table_S3-Unnamed_20

Genes (6): LILRB1 ICAM1 CX3CR1 LTA CD276 PTGES
Column: medi-103-e36801-s003.xls-Supplemental_Table_S3-Unnamed_21

Genes (7): HLA-F SLC35F2 CCRL2 TNFRSF12A DOK2 CD40 CCR8
Column: medi-103-e36801-s003.xls-Supplemental_Table_S3-Unnamed_22

Genes (7): CD6 TNFRSF4 IL21R TNFSF12 AQP9 SCARB1 HLA-G
Column: medi-103-e36801-s003.xls-Supplemental_Table_S3-Unnamed_23

Genes (7): CD14 AHCYL1 CSF3 PAG1 TNFSF14 HLA-DMB EREG
Column: medi-103-e36801-s003.xls-Supplemental_Table_S3-Unnamed_24

Genes (7): HHLA2 C3AR1 TNFSF4 LAX1 SOCS2 HLA-DPA1 BLNK
Column: medi-103-e36801-s003.xls-Supplemental_Table_S3-Unnamed_25

Genes (6): IFIT3 PLEK CD244 BMP3 GNA15 ETV7
Column: medi-103-e36801-s003.xls-Supplemental_Table_S3-Unnamed_26

Genes (6): RETNLB CD274 CMKLR1 BCL2L1 CX3CL1 PIK3CD
Column: medi-103-e36801-s003.xls-Supplemental_Table_S3-Unnamed_27

Genes (6): SLAMF1 RRAGB PTGER4 BMP5 HAVCR2 IFIT2
Column: medi-103-e36801-s003.xls-Supplemental_Table_S3-Unnamed_28

Genes (6): LIF ACSL4 CXCR2 XCL1 ISG15 CD27
Column: medi-103-e36801-s003.xls-Supplemental_Table_S3-Unnamed_29

Genes (6): OAS2 BTLA GPR171 CHRNA6 TNFRSF10D IL15
Column: medi-103-e36801-s003.xls-Supplemental_Table_S3-Unnamed_30

Genes (6): BATF REL LGALS9 NAMPT XCL2 BMP2
Column: medi-103-e36801-s003.xls-Supplemental_Table_S3-Unnamed_31

Genes (6): OPRK1 CXCL14 OAS3 TBX21 TMIGD2 LAX1
Column: medi-103-e36801-s003.xls-Supplemental_Table_S3-Unnamed_32

Genes (6): CD2 ADPRH ITGB8 CD28 CD44 CCL28
Column: medi-103-e36801-s003.xls-Supplemental_Table_S3-Unnamed_33

Genes (6): TNFRSF4 CD48 PPARG CXCL3 PTAFR CD53
Column: medi-103-e36801-s003.xls-Supplemental_Table_S3-Unnamed_34

Genes (6): TNFRSF25 ADM ANKRD10 BMP6 BST2 KLHL6
Column: medi-103-e36801-s003.xls-Supplemental_Table_S3-Unnamed_35

Genes (6): CD274 CCL21 SLAMF6 OAS1 PLAUR CD40LG
Column: medi-103-e36801-s003.xls-Supplemental_Table_S3-Unnamed_36

Genes (6): ADORA2A NFKB1 CD40 CASP1 CXCL9 NOX1
Column: medi-103-e36801-s003.xls-Supplemental_Table_S3-Unnamed_37

Genes (6): SIT1 VTCN1 INHBA LY75 CCL23 PLA2G2A
Column: medi-103-e36801-s003.xls-Supplemental_Table_S3-Unnamed_38

Genes (6): NPTN IL6 OSM CD160 IFIT1 TNFRSF4
Column: medi-103-e36801-s003.xls-Supplemental_Table_S3-Unnamed_39

Genes (6): IFITM3 CD79A TNFSF10 TNFRSF18 SSTR3 CD44
Column: medi-103-e36801-s003.xls-Supplemental_Table_S3-Unnamed_40

Genes (6): TNFSF15 CD247 IL1RN IL17RD GRSF1 TNFSF18
Column: medi-103-e36801-s003.xls-Supplemental_Table_S3-Unnamed_41

Genes (5): TNFRSF18 IL17D CSF2RB IFNGR2 LCP2
Column: medi-103-e36801-s003.xls-Supplemental_Table_S3-Unnamed_42

Genes (5): TMEM184C ADGRE1 IL27 CD3D BTNL2
Column: medi-103-e36801-s003.xls-Supplemental_Table_S3-Unnamed_43

Genes (5): CCL7 VSIR NDFIP2 CD27 IL12B
Column: medi-103-e36801-s003.xls-Supplemental_Table_S3-Unnamed_44

Genes (5): IL1R1 ZBTB38 SH2D1A CD200R1 CSF1
Column: medi-103-e36801-s003.xls-Supplemental_Table_S3-Unnamed_45

Genes (5): TNFSF4 FYB1 CXCR4 ERI1 CXCL6
Column: medi-103-e36801-s003.xls-Supplemental_Table_S3-Unnamed_46

Genes (5): LYN TGFB1I1 NAB1 ACAP1 NRP1
Column: medi-103-e36801-s003.xls-Supplemental_Table_S3-Unnamed_48

Genes (519): NCR3 PLA2G7 STXBP6 CCL13 TLR2 ADAMDEC1 IL5 NFE2 GPC4 CD1A INKA2 BRSK2 TXK GYPE IRAG2 CD70 RRP9 SLC7A10 CCR6 IL1A HRH1 QPCT LAG3 CCL20 CDC25A CMKLR2 COLQ TRPM4 PRR5L CRYBB1 IL26 NMBR SLAMF8 IL18R1 SKA1 CEMP1 EGR2 ARHGAP22 CD22 KCNG2 TLR7 CXCL10 RYR1 APOL3 UBASH3A CHI3L2 CAMP TTC38 NTRK1 STAP1 LILRA3 CDHR1 LST1 AZU1 VPREB3 NIPSNAP3B ALOX15 FCRL2 TGM5 IL3 FCGR2B ACHE PLEKHG3 IL4R ADAMTS3 SLC12A8 BTNL8 TYR GFI1 CD5 CXCR2 PDCD1 DPEP2 GASK1B SELL PPBP IL1B LTA SAMSN1 CD28 RASSF4 VILL IL7R PRG2 STEAP4 CCL18 PPFIBP1 SIT1 DENND5B ADGRE1 HHEX FPR1 BHLHE41 HDC ANKRD55 CD27 IL2RB AQP9 PDE6C PSG2 HPGDS RNASE2 DEFA4 ICOS FCER2 PLEKHF1 FPR3 SLC15A3 CDA KIR3DL2 CHI3L1 CD72 CD79A PGGHG ASGR1 CCR10 PIK3IP1 UGT2B17 LILRA4 CD6 SEC31B EPN2 MROH7 ELANE GPR19 RPL10L MYB CTSG APOBEC3A CRISP3 MS4A2 NKG7 NOX3 C1orf54 MSC CD8B MAP9 BARX2 RASGRP2 COL8A2 ZNF324 LEF1 WNT5B IL18RAP NPL ACAP1 RGS13 CFP SPOCK2 CD19 FBXL8 CST7 NCF2 RUBCNL GNG7 ICA1 TNFAIP6 CD69 IL9 CXCR6 CA8 CMA1 PDK1 FASLG CCL7 MAGEA11 KLRC4 VNN1 CLEC7A ZBTB10 EAF2 GZMK FRK CXCL11 PADI4 CXCR5 SLC2A6 MARCHF3 OSM CD3E ZBTB32 PGLYRP1 SIRPG TCL1A GRAP2 PNOC IFNA10 FLVCR2 RRP12 FZD2 SPAG4 FCGR3B DSC1 DGKA CCR5 NME8 GGT5 BCL2A1 C5AR1 PLA1A CXCL5 MAP3K13 APOL6 P2RY2 EPHA1 S1PR5 NPAS1 MAP4K2 IGSF6 HOXA1 NAALADL1 ZNF442 TRAT1 EFNA5 ATP8B4 MARCO CXCL13 FCN1 LAT GPR25 RENBP AIM2 MGAM TNFRSF10C MAK BIRC3 CCDC102B PAQR5 CREB5 P2RY13 CD7 S100A12 KIR2DL4 HNMT CTLA4 SMPDL3B APOBEC3G KLRC3 REPS2 FPR2 FOSB ABCB4 LILRA2 MEP1A KLRD1 ANGPT4 CD160 CD247 LIME1 MAP4K1 RASA3 MS4A1 LAMP3 CD180 CD37 FAM174B BCL11B SEPTIN5 RCAN3 CCL8 PKD2L2 CD244 TLR8 DCSTAMP TREM1 DACH1 MS4A3 TNFRSF4 KLRF1 PASK RGS1 TRPM6 LILRB2 CD300A PTPRCAP KLRG1 CSF2 CD33 PCDHA5 TPSAB1 TRAF4 CD40 BMP2K PBXIP1 MBL2 IL21 CD2 EPB41 UPK3A CLEC4A PTPRG BPI LTB MEFV FZD3 AIF1 ACP5 HCK IRF8 CCL23 GPR65 CSF1 CD1E AMPD1 TNFRSF17 MANEA TEC CYP27A1 LTC4S P2RY10 CD96 MAN1A1 LHCGR TMEM255A PDCD1LG2 SLCO5A1 IFI44L TNFRSF13B CEACAM3 CCL17 RNASE6 MACF1 GZMB RSAD2 PRF1 CD1D CTSW CD40LG ABCB9 CCL4 BANK1 CCR7 IL33R SERGEF BRAF CD1B CXCL3 ADRB2 ARRB1 GZMM NOD2 DUSP2 GNLY SOCS1 NLRP3 CPA3 SEPTIN8 ADAM28 SH2D1A CRTAM HLA-DQA1 DEPDC5 ADGRG3 BCL7A GPR183 TSHR IL4 MMP25 DHX58 HPSE WNT7A CCR3 FFAR2 CHST15 BST1 CD79B KYNU ZNF135 HTR2B UGT1A8 CD3D KLRK1 PAX7 IL2RA BEND5 TREM2 TRIB2 PTGDR KIR2DS4 IL7 IFNG TNFRSF11A GAL3ST4 CD8A FES SMPD3 TOP6BL KIR2DL1 CLEC10A NR4A3 MICAL3 PMCH CCR2 LY9 CCND2 GPR18 IL17A TNIP3 RIPOR2 SLAMF1 ST6GALNAC4 P2RX5 CSF3R FRMD8 CASP5 CLC VNN2 GPR171 H2AC8 FCER1A FAM124B FLT3LG MMP12 CDK6 NCOR2 REN CD1C IL5RA CYP27B1 KLRB1 CHST7 CCL19 ITK TBX21 CD80 IL12B HSPA6 BFSP1 FCMR TCF7 SKAP1 RASGRP3 TMEM156 NTN3 PTGER2 ST8SIA1 MXD1 CCL22 SCN9A CXCL9 GIPR FOXP3 GSTT1 ZFP36L2 ADGRE2 HLA-DOB C5AR2 SP140 RALGPS2 MMP9 CD3G EBI3 CCL5 ST3GAL6 ORC1 HESX1 LAIR2 CD38 DHRS11 ASGR2 C3AR1 HIC1 DAPK2 MNDA IL12RB2 CXCR1 MZB1 TEP1 CD86 MAST1 CD209 HK3 CDH12 LY86 ZNF165 CD4 CEACAM8 PTGIR BACH2 DPP4 SPIB ETV3 TREML2 HAL ETS1 CD68 P2RX1 GZMA SIK1 PLCH2 TNFSF14 NPIPB15 GALR1 ZBP1 ZNF222 RAB27B RADX MS4A6A KIRREL1 IDO1 ADGRE3 PVRIG SSX1 CLEC2D FRMD4A LCK BLK ALOX5 SLC12A1 CLIC2 CR2 KCNA3 P2RY14 ZAP70 CCL1 ZNF286A CCL14 GZMH SIGLEC1
Column: medi-103-e36801-s002.xls-SuppTable2_GEP_Matrix-Unnamed_2

Paper: PMC10783416
